Paper: PMC4344421
Source: Rummagene, which extracts columns of genes from supplementary tables. Genes are given as human symbols even where the study used another organism, and not in the table's order.

Column: v1.xml-Table_1-Gene
Genes (5): TIMP1, VDR, GAPDH, MMP9, MMP2
